Source: Rummagene, which extracts columns of genes from supplementary tables. Genes are given as human symbols even where the study used another organism, and not in the table's order.

Genes (24): ABL1, AKT1, ARNT2, BDNF, BHLHE41, CDK5, CSRNP3, EGFR, FYN, LAMA4, MYRF, NACC2, OLIG1, OLIG2, PAK1, PRKCA, PTK2, SMAD3, SOX2, SOX8, SRC, ST18, TCF7L2, TTN
Column: fnmol-17-1448215.nxml-TABLE_1-Kinases

Genes (9): AQP1, CFAP43, COL1A2, COL6A1, COL6A3, FLNC, GFAP, SYNM, TNC
Column: Data_Sheet_1.docx-1-Cluster_1

Genes (34): ACTN2, ARFGAP1, ATCAY, ATP2B1, ATP2B3, ATP6AP1, ATP6V0A1, ATP6V0D1, DLG4, DMXL2, GRIA2, GRIN1, HOMER1, ICAM5, KIAA0513, PDE2A, PLXNA4, PSD3, RAB3A, RAB3C, SGIP1, SLC17A7, SLC1A2, SLC30A3, SV2A, SV2B, SYN2, SYN3, SYNGR1, SYNGR3, SYNPO, SYP, TTC7B, VAMP2
Column: Data_Sheet_1.docx-1-Cluster_2

Genes (30): ANLN, BCAS1, CARNS1, CLDN11, CNP, ENPP6, ERMN, GLTP, HAPLN2, HDAC11, INF2, LGI3, LIPE, MAG, MAP6D1, MOBP, MYO1D, N4BP2L1, OMG, OPALIN, P2RX7, PIP4K2A, PLEKHB1, PLIN3, PLLP, PPP1R14A, PTMA, SIRT2, SLC44A1, WDR59
Column: Data_Sheet_1.docx-1-Cluster_3

Genes (26): ABHD14B, ADH5, ARHGEF6, CAPNS1, COL21A1, COL6A2, FLNA, GMPR, GSTM1, GSTM3, GYG1, IGL, JCHAIN, LGALS3, LYPLA1, MECR, NEK9, PDE12, PLCD1, PLEC, S100A7A, SHMT1, SULT1A1, TECPR1, VCL, VIM
Column: Data_Sheet_1.docx-1-Cluster_4

Genes (26): ABHD17B, AKTIP, CD9, CFL2, ELMO1, ENDOD1, FAM107B, FMNL2, GLIPR2, GNG7, HTATIP2, ICOSLG, JAM3, LGALS3BP, LSS, MARCKSL1, MINDY1, NELL2, PLAAT3, PLCL1, QDPR, RAP1A, RHOG, SEPTIN4, SEPTIN8, VCAN
Column: Data_Sheet_1.docx-1-Cluster_5

Genes (32): ATP2A2, AVL9, CADM1, CCDC177, CCK, CELF2, CSNK1D, DLGAP3, EARS2, FAHD1, FBXL16, FXYD1, GABBR1, GABBR2, GABRB2, GGT7, GRK2, KCNIP4, KCTD16, KIAA1217, KPLCE, MADD, NRXN1, PPFIA3, PRKAR2B, RALGAPA1, SCAMP1, SCG3, SLC6A17, SYT7, TSFM, TTC9
Column: Data_Sheet_1.docx-1-Cluster_6

Genes (39): AGT, ALAD, CA2, CBR3, CLIC4, CPPED1, CRYAB, CSRP1, DDAH2, EPB41L2, FGF1, FLNB, GNA13, GSN, GTPBP3, H1-5, H2BC12L, H2BC17, HNRNPF, HSPA2, IQGAP1, L3HYPDH, LLGL1, LMNA, MPST, MYH14, P2RY12, QKI, RANBP6, RDX, RNH1, RP2, SBDS, SEPTIN10, SERPINA1, TAX1BP3, TJP2, TPPP3, TSC22D4
Column: Data_Sheet_1.docx-1-Cluster_7

Genes (30): ADAP1, AK5, BIN1, FSCN1, GAPVD1, GNAI1, HPCA, IGSF8, MBLAC2, NAPEPLD, NCAN, NFASC, PITRM1, PRNP, PTPRS, RHOB, RTN4, SBF1, SLC12A2, SNCB, SRCIN1, STMN1, SVIP, SYNJ2BP, TARS3, TFRC, TMEM163, TPD52, TPPP, TUBB8
Column: Data_Sheet_1.docx-1-Cluster_8

Paper: PMC11371774
